Paper: PMC7787497
Source: Rummagene, which extracts columns of genes from supplementary tables. Genes are given as human symbols even where the study used another organism, and not in the table's order.

Column: abb5398_Data_file_S1.xlsx-Overlap_MEGENA_BN-Unnamed_2
Caption: Data file S1
Genes (356): AASDHPPT, ABCA2, ABCD3, ABL1, ACACB, ADCY1, ADD3, ADGRB2, ADGRL1, AGAP2, AKT2, ANKIB1, ANKRD11, ANKRD13B, AP2M1, AP3B2, APOL6, ARFGAP1, ARHGEF1, ARHGEF9, ARMC3, ATN1, ATP1A3, ATP2B2, ATP2B3, ATP6AP2, ATP6V1A, ATP6V1B2, BBX, BCL6, BEX1, BEX2, BNIP2, BRD1, BRD4, BSN, C1QB, C1QC, C1orf216, C3, CABP1, CACNA1A, CACNA1B, CACNB4, CAMSAP3, CAMTA2, CAND1, CCDC57, CD14, CD164, CELSR3, CEP170B, CFAP54, CHD5, CHIC1, CHMP5, CHN1, CIC, CLDND1, CLIC1, CLIC4, CLSTN3, CLTC, COL1A2, COL4A5, COPB1, COPS4, COPS8, COX6C, CSAD, CSMD1, CSNK1G2, CSRNP3, DDR1, DGKZ, DLG4, DLGAP1, DLGAP3, DLGAP4, DMWD, DNAJA2, DNAJB14, DNM1, DOCK2, DTX3L, DUSP8, EHMT1, ELFN2, ELMOD1, EML3, ENPP2, EPHA4, EPHB6, EPS8, ERBB3, ERMN, EVI2A, FAM107B, FAM111A, FAR1, FBXL16, FBXL18, FBXL19, FBXO41, FEM1B, FGF12, FOLH1, FOXN2, FRMD4B, FRMPD4, FYB1, G3BP2, GABARAPL1, GABBR2, GABPA, GABRA1, GABRA4, GABRB2, GABRB3, GABRD, GABRG2, GAD1, GDA, GFAP, GHITM, GIGYF1, GIT1, GLRB, GLS, GNA12, GNG12, GPR34, GPR37, GPR37L1, GRAMD2B, GRIN1, GRIN2A, GUCY1B1, HCFC1, HCK, HCN1, HDAC7, HECW1, HHIP, HIP1, IL4R, INTS1, IPCEF1, IQSEC2, ITFG1, ITGB5, ITPKB, KALRN, KANK2, KCNA1, KCNA2, KCNAB2, KCNB1, KCND3, KCNH3, KCNJ3, KCNQ2, KCNQ5, KDM4B, KIAA0513, KIAA1549L, KIFAP3, KMT2B, KMT2D, LAIR1, LAMB2, LAMP2, LENG8, LIPA, LNX1, LRP10, LRP3, LTBP3, MAGT1, MAMDC4, MAML1, MAML2, MAP3K10, MAP3K19, MAP3K9, MAP7D2, MAPK10, MAST3, MAVS, MLXIP, MOAP1, MON2, MSN, MTHFD2, MYO1C, NAPB, NCKAP1L, NCOR2, NDOR1, NELL2, NLGN2, NOTCH1, OPA1, OPCML, OSBPL8, OSMR, OXR1, PACS2, PALM, PARD3B, PCNX3, PDE2A, PDLIM5, PHLDB1, PHYHIP, PI4KA, PIEZO1, PIK3AP1, PIP5K1C, PJA2, PKD1, PLEC, PLEKHG3, PLEKHH1, PLP1, PLXNB1, PLXNB2, PLXNB3, PNMA2, PPFIA3, PPP1R18, PPP3CB, PREPL, PRR12, PRRC2A, PSMD1, PSMD10, PTPRC, PTTG1IP, QKI, RAPGEFL1, RBFOX1, RBFOX3, RDX, REEP5, REST, RGS4, RHOC, RHOT2, RLIM, RO60, RTN1, RTN4RL1, SATB2, SBF1, SBNO2, SCAMP1, SCN1A, SCN2A, SCOC, SELENOF, SELENON, SH3GL2, SH3TC2, SHANK3, SKI, SKP1, SLC12A2, SLC12A4, SLC12A5, SLC25A4, SLC2A13, SLC35A5, SLC44A1, SLC44A2, SLC4A10, SLC9A6, SLITRK4, SMAD5, SNAP25, SNAP91, SNPH, SNX6, SOCS3, SOX10, SPAG17, SPIN1, SPPL2B, SPTBN2, SPTBN4, SRP9, ST18, STAG2, STAM2, STAT3, STAT5A, STAU2, STMN2, STON2, STXBP1, SULT4A1, SV2B, SYK, SYNPO, SYP, SYT1, SYT7, TBC1D30, TBL1X, TCEA1, TESPA1, TF, TLN1, TLR1, TLR2, TMBIM1, TMED7, TMEM106B, TMEM130, TMEM144, TMEM59L, TNFRSF25, TNK2, TNRC18, TRIM37, TRPS1, TRUB1, TTBK1, TUBGCP6, UBE2N, UGT8, UNC13A, UNC5A, UNC79, USP1, VDAC1, VDAC3, VPS35, VSNL1, WASHC4, WDFY4, WDR47, WDR49, WIZ, WNK2, WWTR1, XK, YBX3, YWHAB, YWHAG, ZBTB20, ZER1, ZFHX2, ZFTRAF1, ZMIZ2, ZNF335
